Gene lists read by software from the paper's tables and supplementary files (Rummagene). Names were converted to human gene symbols, whatever the organism studied; row order is not kept.

Genes (28): ABCB1, ABCG2, ADRA2A, COMT, CYP1A2, CYP2B6, CYP2C19, CYP2C8, CYP2C9, CYP2D6, CYP3A4, CYP3A5, CYP4F2, DPYD, DRD2, F2, F5, G6PD, GRIK4, HTR2A, HTR2C, NUDT15, OPRM1, SLCO1B1, TPMT, UGT1A1, UGT2B15, VKORC1
Column: CTS-14-204-s001.xlsx-Table_S1-Table_S1_Genes_and_Sequence_Variants_Included_in_the_Pharmacogenetic_Genotyping_Panel
Caption: content of the comprehensive pharmacogenetic genotyping panel is detailed in Table 1 and Table **S1**  Table S1–S13  Click here for additional data file

Genes (6): CYP2C19, CYP2C9, CYP2D6, CYP3A4, G6PD, TPMT
Column: CTS-14-204-s001.xlsx-Table_S7-Table_S7_Summary_of_Pharmacogenetic_Panel_Variants_without_Available_Positive_Control_Reference_Material
Caption: content of the comprehensive pharmacogenetic genotyping panel is detailed in Table 1 and Table **S1**  Table S1–S13  Click here for additional data file

Genes (43): ABCB1, ABCG2, ADRA2A, ANK3, ANKK1, APOE, BDNF, CACNA1C, COMT, CYP1A2, CYP2B6, CYP2C19, CYP2C8, CYP2C9, CYP2D6, CYP3A4, CYP3A5, CYP4F2, DPYD, DRD2, F2, F5, G6PD, GRIK1, GRIK4, HTR2A, HTR2C, IFNL3, MC4R, MTHFR, NAT2, NUDT15, OPRD1, OPRK1, OPRM1, SLC6A4, SLCO1B1, SULT4A1, TPMT, UGT1A1, UGT1A4, UGT2B15, VKORC1
Column: CTS-14-204-s001.xlsx-Table_S13-Table_S13_Comparison_of_Commercially_Available_Pharmacogenetic_Panels_as_of_6_2020
Caption: content of the comprehensive pharmacogenetic genotyping panel is detailed in Table 1 and Table **S1**  Table S1–S13  Click here for additional data file

Paper: PMC7877843
